Paper: PMC11491239
Source: Rummagene, which extracts columns of genes from supplementary tables. Genes are given as human symbols even where the study used another organism, and not in the table's order.

Column: crt-2023-1371_S2_Table.xlsx-S2_Table-S2_Table_Gene_list_of_the_ColonCore_41-gene_panel
Genes (41): BRCA2 MLH1 SDHD BMPR1A CDH1 PTEN EGFR BRAF EPCAM PIK3CA APC AKT1 PDGFRA ATM MET ERBB2 PMS2 BRCA1 PMS1 SDHC KIT UGT1A1 GREM1 CHEK2 BLM MSH6 MSH2 PTCH1 HRAS TP53 STK11 POLD1 MUTYH SMAD4 GALNT12 CYP2D6 DPYD SDHB NRAS POLE KRAS

Column: crt-2023-1371_S3_Table.xlsx-S3_Table-S3_Table_Gene_list_of_the_OncoScree_plus_520-gene_panel
Genes (519): H3C11 NOTCH1 NBN H3C12 FANCL RAD51 FOXP1 SMAD4 PIK3CD HSD3B1 GNAS AMER1 KAT6A ATRX ARFRP1 EZH2 SOX17 WT1 BRIP1 CREBBP INSR SPTA1 GNA13 PARP2 KIT IKZF1 TGFBR2 TP63 CDC73 FLT1 KMT2C XRCC3 FH RNF43 TSHR GPS2 IRF2 DCUN1D1 BRD4 GID4 AURKB POLD1 LATS1 SLIT2 MAP3K1 NTRK3 ERBB2 SMO INPP4A ERCC4 CDKN1C KDM5C GATA3 E2F3 CASP8 RPA1 PREX2 MAP2K4 GATA4 FGFR3 KDM5A LYN PAX5 CYLD H3C10 TCF3 BCL2L11 JAK2 MET CDK8 FANCI NUP93 MPL PTPRD FANCE MAP3K13 WRN MAPK1 YAP1 SUZ12 SETD2 GLI1 FYN KDR TMPRSS2 SH2B3 GRIN2A H3C13 ARID1A SLX4 BACH1 INPP4B H3C3 LMO1 FUBP1 CD79A RAD51C ERCC5 NKX3-1 SMARCA4 TET2 MYOD1 VTCN1 FAT1 TRRAP NRG1 ZFHX3 MDC1 DICER1 H3C8 ADGRA2 EIF1AX CHD2 PDGFRA STAT5B AXIN2 RPTOR KMT2A DAXX PHOX2B RAD51D CHD1 H3C7 NOTCH4 ERCC1 TACC3 RPS6KA4 TP53 CDH1 H3-5 ICOSLG FGF19 PRSS8 TGFBR1 ERBB3 FGFR1 FGF4 KEL U2AF1 CRBN H3C1 FGF7 CSF3R FAT3 APCDD1 TCF7L2 TNFAIP3 MDM2 NR4A3 PRKDC NSD1 BRCA2 NTRK2 PDCD1LG2 IFNGR1 CBL NEB EP300 H3C2 CTNNA1 MTOR EIF4A2 PNRC1 POLE MST1R PLCG2 QKI BARD1 VHL IDH2 SDHC NRAS IRF4 TSC1 HRAS IKBKE RAB35 GREM1 FANCC KMT2D NF2 SDHB RICTOR PAK1 CXCR4 SF3B1 HDAC2 MAP3K14 KDM6A H3-3A VEGFC FGFR4 MRE11 MST1 RPS6KB2 SOX9 BCL2 XIAP PTPRT ATF1 SPEN RECQL4 PAK5 PARP3 MEF2B IL7R KRAS PTPN11 ELOC NF1 CENPA HDAC4 MLH3 PAK3 EPHA3 CCNE1 CD276 RAC1 MED12 ALOX12B BMPR1A PMAIP1 IGF1 ZBTB2 FBXW7 SMAD3 RAD50 FLT4 RHOA GRM3 HSP90AA1 PPP2R1A ALK VEGFB NFKBIA MSH3 XPO1 GNAQ MAPK3 PIK3C3 HOXB13 RAD21 ZRSR2 MLH1 NCOA3 ASXL1 SUFU FANCM CHUK CIC MYCL NFE2L2 HDAC1 KLF4 EPHA7 ARID5B APC BCL10 NPM1 SOX2 CRKL SNCAIP FGF12 ARID1B BCL2L2 PPP6C CDKN2A IDH1 NTHL1 FLT3 TBX3 TRAF7 PMS1 PRDM1 DNMT1 PDGFRB MGA CHEK2 CDK6 SYK H3C14 PIK3R2 INHA EPHB1 ROS1 STAT3 KLHL6 GATA1 SOCS1 SDHD ERCC3 SMARCB1 INHBA NOTCH3 H3-3B CUL3 CYP17A1 SHQ1 AR JAK1 CTNNB1 FGF10 KEAP1 DNAJB1 RET EMSY XRCC2 JAK3 RHEB EGFL7 H3C6 TMEM127 MAGI2 NKX2-1 B2M GNA11 GATA2 FGF6 FOXO1 ZNF703 MAX RBM10 COP1 DIS3 TENT5C ERRFI1 RARA CD79B REL CCN6 CHEK1 FOXL2 H3C4 FANCA GALNT12 FCGR2B MAP2K2 IRS1 SDHAF2 CARD11 ID3 FLCN TET1 RANBP2 PDPK1 LZTR1 EPHA5 RIT1 BCORL1 PRKAR1A CALR ERG PPP2R2A PTK2 BCL6 TNFRSF14 FOXA1 CDKN1A GATA6 PDK1 TOP1 DDR2 CCND2 AKT2 DNMT3B VEGFA SDHA IL10 FGFR2 ABL1 PTPRS NEGR1 BTG1 FGF14 SRSF2 PIK3CA PBRM1 MAP2K1 RAD51B CSF1R PALB2 PMS2 ACVR1 DNMT3A PIK3CG TSC2 HLA-A MSH6 FAS ERCC2 PIM1 EIF4E DOT1L FANCF POM121L12 BCOR PIK3R3 PRKN RYBP H1-2 STAG2 IRS2 MYCN BIRC3 PIK3C2G CUL4A BAP1 RUNX1 LATS2 ASXL2 CRLF2 GSTM1 MITF BLM PIK3CB EPCAM TIPARP CD274 NOTCH2 MDM4 ACVR1B CTLA4 IGF2 BCL2L1 SPOP NCOR1 BRCA1 FANCD2 STAT5A ERBB4 CCND3 PARP4 GSK3B YES1 PGR ANKRD11 AXIN1 ABL2 JUN H3-4 MYC PIK3C2B PRKCI STK11 PTEN MYD88 NTRK1 TERT RASA1 EPHA2 CCND1 CDKN1B BBC3 AKT3 CEBPA PIK3R1 RAF1 STAT4 ESR1 RAD52 MALT1 TAF1 ZNRF3 SRC ZNF217 GSTT1 FGF3 SOX10 CUL4B LRP1B CHD4 PPM1D ATR AXL SH2D1A MEN1 SMARCD1 AURKA IGF1R CDKN2B HNF1A PARP1 STK40 CDK12 BCR RUNX1T1 PTCH1 CDK4 EWSR1 EED EGFR BRAF MUTYH SMAD2 RAD54L CBFB ABRAXAS1 TOP2A H2BC5 ATM PDCD1 CDKN2C PLK2 TRAF2 BTK AKT1 GABRA6 CTCF ARAF FRS2 MSH2 HNF1B FANCG ARID2 HGF TNFSF11 MCL1 RB1 FGF23

Column: crt-2023-1371_S6_Table.xlsx-S6_Table-S6_Table_Top_mutated_genes_in_tissues_and_pre-operative_plasma_samples_by_the_fixed_panel
Genes (34): CDH1 BRCA1 BLM BRCA2 SMAD4 CHEK2 PMS1 BRAF BMPR1A POLD1 KRAS HRAS ATM POLE NRAS AKT1 PDGFRA PTCH1 TP53 MSH2 EGFR SDHD ERBB2 APC PTEN MSH6 MUTYH MLH1 PIK3CA STK11 SDHC KIT MET PMS2

Column: crt-2023-1371_S6_Table.xlsx-S6_Table-Unnamed_5
Genes (28): POLD1 APC MSH6 PTEN BRAF SMAD4 NRAS BRCA2 HRAS PIK3CA MET ERBB2 BMPR1A PTCH1 SDHD MSH2 BRCA1 BLM PDGFRA CHEK2 PMS2 MUTYH POLE ATM KRAS MLH1 TP53 AKT1
